Paper: PMC8522054
Gene lists read by software from the paper's tables and supplementary files (Rummagene). Names were converted to human gene symbols, whatever the organism studied; row order is not kept.

Column: 13073_2021_982_MOESM2_ESM.xlsx-Table_S8-Unnamed_3
Caption: We obtained clinical data and whole-blood samples from 3**2**  Additional file 2: Ten supporting Tables S1-S10. Table captions are as follows: Table S1. This table lists 32 individuals in the five 16p12.1 deletion families by family relationship, sex, and deletion carrier status. The table also lists membership of 13 trios with carrier offspring assessed for family-based comparisons in this study. Table S2. This table lists observed developmental phenotypes and modified de Vries scores for carrier and noncarrier children in our cohort. Table S3. This table lists observed neuropsychiatric phenotypes and phenotypic severity scores for carrier and noncarrier adults in our cohort. Table S4. This table summarizes the number of genomic variants (SNVs, CNVs, and STRs) present in each individual in the 16p12.1 deletion cohort. Table S5. This table lists Coriell Institute accession numbers for the LCL samples used in this study. Table S6. This table lists significantly up- or down-regulated Gene Ontology biological process terms in 16p12.1 deletion carriers, as identified using Parametric Analysis of Gene Set Enrichment (PAGE). Table S7. This table summarizes the numbers of gene expression changes, by family-specific pattern where applicable, identified in each individual in the 16p12.1 deletion cohort. Boxes shaded grey and labeled N/A indicate samples without available family-specific patterns for expression changes. Table S8. This table lists rare "second-hit" variants that may contribute to synergistic gene expression changes along with the 16p12.1 deletion in carrier children. Table S9. This table lists identified eQTL variants in the 16p12.1 deletion cohort, including beta and FDR values, population frequency, associated eGene, and presence in GTEx LCL datasets. Table S10. The table lists all individuals in the cohort who carry a minor allele for the identified eQTLs
Genes (10): DOCK10, SLC26A1, PDLIM7, NBEA, CDH2, ZEB2, SYNJ1, ANK3, ACSS2, SNRNP27

Column: 13073_2021_982_MOESM2_ESM.xlsx-Table_S9-Unnamed_8; 13073_2021_982_MOESM2_ESM.xlsx-Table_S9-Unnamed_9
Genes (19): LOXL4, SELENON, ARFGEF2, MYO5B, ERICH1, ARMH1, ANAPC11, FAM153A, PBXIP1, SLC12A8, BEGAIN, ISM2, ARHGAP39, ICAM3, WDR97, ADGRL1, SERPINF1, LRRC8C, HBD

Column: 13073_2021_982_MOESM2_ESM.xlsx-Table_S10-Unnamed_1
Genes (21): FAM153A, SERPINF1, ARHGAP39, LOXL4, WDR97, SLC12A8, HBD, ERICH1, ANAPC11, ADGRL1, ICAM3, ARFGEF2, LRRC8C, SELENON, ISM2, PBXIP1, TERT, TMEM63C, ARMH1, BEGAIN, MYO5B
